Paper: PMC7817524
Gene lists read by software from the paper's tables and supplementary files (Rummagene). Names were converted to human gene symbols, whatever the organism studied; row order is not kept.

Column: 41379_2020_672_MOESM2_ESM.xlsx-Sheet1-Supplemental_Table_1_Complete_list_of_all_sequenced_genes_in_the_FoundationOne_T7_platform
Caption: waiver of individual authorization, was obtained from the Western Institutional Review Board (Protocol No. 20**1**)  Supplemental Table 1
Genes (434): FGFR3, KDM5A, CCND2, CUL3, PPP2R1A, CYP3A4, PARP2, BCL2L2, SPEN, CYP3A5, BCL6, SDHC, BRAF, PIK3R1, FAS, MUTYH, NTRK2, KRAS, ATR, AKT2, HOXB13, XRCC2, RAC1, CTNNA1, EPHA3, ERCC4, PAK3, ETV1, CEBPA, BCL2A1, ATM, CRBN, RPTOR, TNF, PRKDC, FGF23, GNAS, BTG1, RAD51D, RNF43, CARD11, ARAF, PBRM1, EZH2, TSHR, AXL, CASP8, CHD4, PIK3C3, IDH2, BARD1, ERBB3, IKZF1, FGFR1, KMT2A, SOX10, U2AF1, AXIN1, FANCC, INPP4B, NOTCH2, STAG2, NUP93, KLHL6, IGF1R, APCDD1, RAD50, MYC, NCOR1, FGFR4, ABCB1, MYD88, LRP2, HLA-B, TOP2A, CCNE1, CCND3, CDH2, LTK, FANCL, TYRO3, ARID1A, FANCM, BCORL1, SPOP, CRLF2, MKNK2, MITF, BMPR1A, FGF12, KDM5C, TYMS, SNCAIP, ASXL1, PRKAR1A, BRCA1, GNA11, CYP2D6, CHEK1, AR, SETD2, LZTR1, SF3B1, RAD52, HLA-C, BCR, IRS2, PLCG2, TET2, PARP3, SDHB, MEF2B, IKBKE, NTRK3, JAK3, MDM2, SMARCD1, CHD2, CDK8, PHLPP2, FOXP1, JAK1, MED12, ARFRP1, FGF10, PRSS1, CYP1B1, GATA1, AURKB, RAD51B, PRKN, MET, MKNK1, TNKS, SYK, IDH1, PIK3CA, CBFB, FGFR2, RBM10, FCGR3A, LMO1, FOXL2, TAF1, NF2, JAK2, ITPA, RPA1, NQO1, CTCF, AMER1, NOTCH1, PREX2, CCND1, EMSY, SULT1A1, SMAD3, PIK3CG, RICTOR, CYLD, DOT1L, CREBBP, ETV5, FANCI, PNRC1, IGF2, CDK6, EPHB4, PMS2, TSC2, PALB2, XRCC3, CDK12, EGFR, BTK, PTCH2, CD79A, BRCA2, DDR1, MST1R, MYCL, RSPO2, GNAQ, KMT2C, TP53BP1, EPHB6, FANCE, FRS2, FUBP1, EPHA5, EPHA6, PIK3CB, IRF4, PIK3R2, MAP3K1, PTPN11, RUNX1, AKT3, FLT3, MSH2, CD79B, POLE, SRC, RANBP2, NUDT1, FGF4, HNF1A, ALK, STK11, ABL2, FGF19, PIK3C2B, TERT, FLCN, PAX5, IL7R, CDKN1A, BCL2L1, GATA3, MRE11, HLA-A, SLCO1B3, ERCC2, ETV4, CHUK, IGF1, CUL4A, INHBA, JUN, FIP1L1, CDC73, ATRX, GLI1, ARID2, PDGFRA, NBN, ABL1, SLC22A2, ABRAXAS1, H3-3A, RAD51, POLD1, ADGRA2, AURKA, TOP1, PIK3C2G, DAXX, SOX2, STAT4, CYP2C8, DICER1, FGF6, ERRFI1, STAT3, ERBB4, RB1, RET, GATA2, BAP1, HRAS, FH, NPM1, NFKBIA, MTHFR, ZNF217, ARID1B, PTCH1, APC, GNA13, ETV6, SMARCB1, ABCC4, PTEN, DDR2, FGF7, SOCS1, VHL, CDKN2C, PRKCI, PDGFRB, DNMT3A, KAT6A, FBXW7, NRAS, SLIT2, RUNX1T1, FANCG, SH2B3, TNFAIP3, LYN, ERG, MCL1, VEGFA, AKT1, CDH20, NFE2L2, TIPARP, SMAD4, GATA6, GREM1, MYCN, EPHA7, MTOR, CBL, KEAP1, PPARG, FANCF, CYP17A1, CD274, FAT3, RARA, INSR, PRSS8, PRDM1, MSH6, SZRD1, KDM6A, DIS3, EPHB1, CDH1, CUL4B, MERTK, PDK1, MEN1, ACVR1B, PARP4, REL, SOD2, XPO1, GEN1, LRP6, SMO, PARP1, ABCC2, UGT1A1, GRM3, TMPRSS2, MAGI2, EP300, SLC19A1, GRIN2A, TENT5C, BCL2, MAP2K1, DPYD, MPL, KDR, CCN6, UMPS, BRIP1, TRRAP, KEL, GATA4, QKI, TP53, FANCD2, TBX3, CTNNB1, GALNT12, SMAD2, SMARCA4, ESR2, MDM4, CYP2C19, FLT4, RAD54L, PAK5, HGF, ROS1, CDKN2B, WT1, ZBTB2, NOTCH3, ZNF703, SDHD, ZNRF3, MAN1B1, MAP2K2, SOX9, TNKS2, MAP3K13, TPMT, PTPRD, TGFBR2, CDH5, LRP1B, SDHA, TEK, MYB, CSF1R, ESR1, MAP2K4, TSC1, NF1, TNFRSF14, ABCG2, CDKN2A, NKX2-1, CDKN1B, MLH1, FANCA, FLT1, HSD3B1, IGF2R, SPTA1, ERBB2, NSD1, NTRK1, NOTCH4, CHEK2, CDK4, GSTP1, HSP90AA1, GABRA6, BCOR, NRP2, FAT1, CRKL, FGF3, RAF1, RAD51C, CIC, BACH1, EWSR1, GSK3B, BRD4, KIT, IRF2, GID4, PDCD1LG2, SUFU, FGF14, BLM, ALOX12B
